Source: Rummagene, which extracts columns of genes from supplementary tables. Genes are given as human symbols even where the study used another organism, and not in the table's order.

Genes (1974): A1CF, AADACL2, AADACL3, AAK1, AASDH, ABCA1, ABCA12, ABCA13, ABCA4, ABCA9, ABCB1, ABCB4, ABCB9, ABCC11, ABCC12, ABCC2, ABCC9, ABCG4, ABHD12B, ABHD15, ABL2, ACACA, ACACB, ACE, ACOT2, ACRBP, ACSL5, ACSM3, ADAM10, ADAM18, ADAM29, ADAMTS12, ADAMTS16, ADAMTS18, ADAMTS3, ADAMTS6, ADAMTSL1, ADAMTSL3, ADAMTSL4, ADCY10, ADCYAP1R1, ADGRB1, ADGRB3, ADGRD1, ADGRF5, ADGRG4, ADGRL1, ADGRL2, ADGRL3, ADGRL4, ADGRV1, ADH4, ADH6, ADPRS, ADRB3, AEBP1, AGMAT, AGXT2, AHI1, AHNAK, AHNAK2, AHRR, AJAP1, AK4, AK9, AKAP3, AKAP5, AKIP1, AKR1D1, AKR7A2, AKT1, ALDH1A1, ALDH1A2, ALDH1L1, ALDH8A1, ALDOA, ALK, ALKBH1, ALKBH8, ALOX15, ALPG, ALPK2, ALPK3, AMER2, AMER3, AMFR, AMH, AMN1, AMOTL1, AMPD1, AMTN, ANAPC4, ANK2, ANKFN1, ANKHD1, ANKIB1, ANKRD12, ANKRD30A, ANKRD30B, ANKRD30BL, ANKRD31, ANKRD34B, ANKRD34C, ANKRD35, ANKRD42, ANKRD54, ANKS1B, ANO4, ANO8, ANO9, ANP32A, ANPEP, ANXA1, ANXA7, AP4E1, AP4M1, APBA2, APBA3, APC, APC2, APEX1, APEX2, APLNR, APOB, APOBEC3B, APOBR, APOL2, AQP12A, ARAP1, ARAP2, ARCN1, ARF1, ARFGEF1, ARHGAP12, ARHGAP15, ARHGAP21, ARHGAP32, ARHGAP6, ARHGEF11, ARHGEF16, ARHGEF26, ARID2, ARID3A, ARMC3, ARMC5, ARMCX2, ARMCX4, ARPP19, ARPP21, ARSH, ART1, ART3, ASB10, ASB17, ASB3, ASH1L, ASPG, ASPH, ASPHD1, ASPSCR1, ASS1, ASTN2, ASXL2, ASXL3, ASZ1, ATAD5, ATG2A, ATP10A, ATP10B, ATP11C, ATP13A5, ATP1B3, ATP2A2, ATP2B3, ATP7B, ATP8B3, ATRX, AVPR1A, B2M, B4GALNT2, BAG6, BAIAP3, BASP1, BAZ2B, BCAP29, BCAS2, BCHE, BCKDHB, BCL9, BCR, BDNF, BEST3, BFSP1, BIN1, BLTP1, BLTP3B, BMP2, BMP3, BMP7, BMPR2, BMS1, BNC2, BORCS6, BRAT1, BRD1, BRINP3, BSN, BTBD16, BZW1, C11orf68, C16orf54, C17orf75, C1QC, C1QTNF7, C1orf116, C1orf87, C2, C2CD5, C3AR1, C4orf36, C5orf15, C6orf141, C6orf52, C7, C8G, CA5A, CACNA1A, CACNA1B, CACNA1C, CACNA1E, CACNA1G, CACNA1H, CACNA1I, CACNA1S, CACNA2D1, CACNA2D2, CAD, CADM3, CADM4, CAMK2B, CAMK2N1, CAND1, CAPN1, CAPN13, CAPN5, CARNS1, CARS2, CASP12, CASP5, CASS4, CATSPERB, CATSPERG, CAVIN4, CBLB, CC2D1B, CCDC13, CCDC137, CCDC138, CCDC149, CCDC152, CCDC180, CCDC40, CCDC50, CCDC63, CCDC7, CCDC73, CCDC74A, CCDC8, CCDC87, CCIN, CCKBR, CCL26, CCL4, CCL7, CCNA2, CCNJL, CCNT2, CCP110, CCR10, CD163L1, CD19, CD1B, CD2, CD226, CD33, CD3E, CD4, CD8B, CDC37, CDCA3, CDCA4, CDH10, CDH11, CDH12, CDH17, CDH19, CDH2, CDH23, CDH4, CDH6, CDH9, CDIN1, CDK12, CDK14, CDK5, CEACAM18, CECR2, CELF4, CELSR1, CEP170, CEP192, CEP290, CEP295, CEP43, CEP78, CERS3, CFAP100, CFAP157, CFAP47, CFAP69, CFAP73, CFAP77, CFAP92, CFH, CFHR2, CFTR, CGREF1, CHCHD3, CHD4, CHD5, CHIA, CHN2, CHRM3, CHST15, CHST2, CHSY3, CHTF18, CIMIP6, CIROZ, CLEC2D, CLEC4F, CLEC4M, CLEC5A, CLEC6A, CLIC6, CLIP2, CLOCK, CLPB, CLTC, CMAS, CNBD1, CNGB3, CNKSR2, CNKSR3, CNOT2, CNR1, CNST, CNTLN, CNTN3, CNTN5, CNTNAP2, COG6, COL11A1, COL12A1, COL20A1, COL22A1, COL24A1, COL2A1, COL4A4, COL4A6, COL5A1, COL6A3, COL7A1, COLGALT2, COP1, COPG2, COQ9, CORIN, CPAMD8, CPEB4, CPLANE1, CPM, CPNE3, CPSF1, CPZ, CRACD, CRB1, CREBBP, CRIP3, CRLF2, CRNN, CROCC, CRP, CRYBG3, CSAG1, CSDE1, CSMD1, CSMD2, CSMD3, CSPG4, CSPP1, CSTPP1, CTNNA2, CTNNA3, CTNND2, CTTNBP2, CTU2, CUBN, CUL1, CUX1, CYP11B2, CYP1A1, CYP2J2, CYP3A43, CYP4Z1, CYP7B1, DAGLB, DAPK1, DAW1, DAZAP1, DBN1, DBNL, DBR1, DBX2, DCAF1, DCAF12L2, DCAF4L2, DCANP1, DCBLD1, DCC, DCDC1, DCDC2C, DCLK1, DCN, DCST1, DCST2, DDC, DDR1, DDX24, DDX56, DEFB113, DELE1, DENND1B, DENND4A, DEPDC1B, DEPDC5, DEXI, DGAT1, DHX34, DHX37, DIAPH3, DIP2C, DISP1, DKK1, DLEC1, DLG2, DLGAP2, DMAC1, DMBX1, DMD, DMKN, DMP1, DNAAF19, DNAAF5, DNAH1, DNAH10, DNAH11, DNAH17, DNAH3, DNAH5, DNAH6, DNAH7, DNAH8, DNAH9, DNAJC10, DNAJC13, DNMT3B, DOCK10, DOCK3, DOCK9, DOP1B, DPF2, DPP6, DPYSL3, DRD5, DROSHA, DSCAM, DSE, DSG1, DSG4, DUSP16, DUSP7, DVL2, DXO, DYNC2H1, DYNC2I1, DYSF, DYTN, EAF2, EBF1, EDC4, EDEM3, EDIL3, EDRF1, EEA1, EEF1G, EFEMP2, EFNA5, EFR3A, EGF, EGFLAM, EGFR, EHBP1, EHD2, EHHADH, EIF3G, ELAVL2, ELFN1, ELMOD2, EMILIN1, EML5, EML6, EMSY, EN1, EN2, ENAH, ENOSF1, ENPEP, ENPP6, EP400, EPB41L3, EPB41L4A, EPG5, EPHA2, EPHA6, EPHA7, EPHA8, EPHB4, EPHB6, EPN1, EPO, EPPK1, ERAP1, ERBB4, ERBIN, ERC1, ERCC3, ERF, ERICH3, ERO1A, ESR1, ESR2, ESRP1, ETFA, ETNK1, ETNPPL, EVC, EVPL, EXOC2, EXOC7, EXOSC10, EYA1, FAAH2, FAH, FAM120B, FAM135B, FAM168B, FAM171B, FAM177A1, FAM186A, FAM193A, FAM241B, FAM76B, FANCM, FASTKD1, FAT3, FAT4, FBH1, FBN1, FBN2, FBXL20, FBXL3, FBXO39, FBXO43, FBXO45, FCGBP, FCRL3, FCRL5, FDX2, FER1L6, FETUB, FFAR1, FGA, FGF12, FGF20, FGF6, FGR, FHAD1, FHOD1, FIRRM, FKBP4, FLG, FLNC, FMN2, FMO3, FMR1NB, FOXA2, FOXA3, FOXB2, FOXF1, FOXI1, FOXJ3, FOXK2, FOXL2NB, FOXP1, FREM2, FREM3, FRMD4A, FRMD7, FRMPD1, FRMPD4, FRYL, FSIP2, FSTL4, FTMT, FZD9, G3BP2, GABRA2, GABRA6, GABRD, GABRR2, GALC, GALNS, GALNT17, GALNT8, GAR1, GASK1B, GBA2, GBP1, GCNT4, GCOM1, GFM1, GFM2, GGA1, GGT1, GIPC2, GJB6, GK, GKAP1, GLB1L2, GLI2, GLI3, GLIS2, GLYATL1, GMPS, GNAZ, GNB3, GNRHR, GOLGA3, GOLGA6L2, GOLM2, GPATCH2, GPATCH8, GPC6, GPCPD1, GPHB5, GPR137C, GPR152, GPR174, GPR179, GPRC5C, GPRC6A, GPX5, GRAMD1B, GRAMD1C, GRAMD2A, GRAMD2B, GRB7, GREB1L, GRHPR, GRIA4, GRID2, GRIK2, GRIK4, GRIN2A, GRIN2B, GRIN3A, GRIN3B, GRIP2, GRM1, GRM2, GRM3, GRM7, GRM8, GSC, GSTM5, GTF3C1, GTF3C2, GUCY1A2, GUCY2C, GUCY2F, GXYLT1, GYPA, GYPC, GYS1, H1-8, H2BC5, H3-5, H3C7, H6PD, HAO2, HAPLN1, HAPLN2, HAUS1, HAUS6, HCFC1, HCK, HCN1, HCN3, HDGF, HDHD3, HEATR5A, HELLS, HEPACAM, HERC1, HEYL, HFE, HHIP, HHLA1, HIP1R, HIRA, HIVEP1, HIVEP2, HK3, HKDC1, HLA-DQB2, HMCN1, HMGXB3, HNF1A, HNRNPD, HOPX, HOXA10, HOXB3, HPCAL4, HPDL, HPN, HPS4, HPSE2, HPX, HRCT1, HS3ST2, HSD17B4, HSD3B1, HSP90AA1, HSPA1A, HSPD1, HSPG2, IAPP, IARS1, ICAM3, ICE1, IDUA, IFI6, IFIH1, IFNA14, IGDCC3, IGF2R, IGFN1, IGSF10, IGSF21, IGSF9, IGSF9B, IKBKE, IKZF1, IKZF3, IKZF5, IL16, IL17RB, IL18R1, IL18RAP, IL1RAPL1, IL20RB, IL33, IL36G, IL5RA, ILDR2, ILF3, INPP4A, INPP5D, INSL4, INSR, INTS15, INTS8, IP6K1, IPO8, IQCB1, IQGAP3, IQUB, IRF4, IRS1, IRX2, ISL1, ISLR2, ITFG1, ITGA5, ITGAD, ITGAX, ITGBL1, ITIH1, ITIH5, JADE2, JAKMIP2, JDP2, JHY, JMJD1C, JPH3, JPT1, JRK, KANK1, KANK3, KARS1, KAT2A, KAT6B, KAZN, KCNA1, KCNA3, KCNA4, KCNB1, KCNC1, KCNG4, KCNH1, KCNH5, KCNH7, KCNH8, KCNJ11, KCNJ2, KCNN3, KCNQ1, KCNQ5, KCNU1, KCP, KDM4A, KEAP1, KEL, KIAA0825, KIAA1217, KIF13B, KIF15, KIF1B, KIF21A, KIF23, KIF26A, KIF26B, KIF4B, KIFAP3, KIRREL1, KLF12, KLF17, KLF8, KLHDC8A, KLHL34, KLRF2, KNDC1, KPNA4, KPNB1, KPRP, KPTN, KRAS, KRT10, KRT12, KRT20, KRT6C, KRT75, KRT8, KRT84, KRTAP1-4, KRTAP10-2, KRTAP10-3, KRTAP13-3, KRTAP4-3, KRTAP4-7, L3MBTL1, L3MBTL3, LAMA2, LAMA4, LAMA5, LAMB3, LAMP3, LAMTOR3, LARGE2, LBX2, LCT, LDLR, LHX4, LILRA5, LILRB1, LILRB5, LIM2, LINGO1, LINGO4, LIPE, LIPG, LIPH, LIPI, LLGL1, LMBRD1, LMTK1, LOXHD1, LPA, LPIN1, LPL, LRATD1, LRBA, LRFN5, LRIG2, LRIT2, LRP1B, LRP2, LRP4, LRP5, LRP6, LRRC1, LRRC27, LRRC37A3, LRRC40, LRRC52, LRRC7, LRRC74A, LRRC9, LRRIQ1, LRRK2, LRRTM4, LRSAM1, LRTM3, LSAMP, LTBP2, LTBP3, LTBP4, LTN1, LUZP1, LYST, LYZL1, LYZL2, LZTR1, MACC1, MADCAM1, MADD, MAGEL2, MAGI2, MAGOHB, MAL, MAP2K5, MAP3K13, MAP4K2, MAP7, MAPK15, MAPK4, MAPK7, MAPRE1, MAPT, MARK2, MASP2, MATN3, MBD3, MBD3L1, MBD5, MBOAT1, MCHR2, MCM7, MDGA2, ME1, MECOM, MED1, MED13, MEI1, MEPCE, METTL9, MFHAS1, MFNG, MFSD11, MFSD2B, MFSD6, MGAM, MIA3, MIIP, MINDY1, MINDY2, MIS18A, MISP, MITF, MIX23, MKI67, MKRN3, MLIP, MLLT10, MLLT3, MLXIPL, MMP17, MMP28, MMP3, MMRN2, MOAP1, MOCOS, MOGAT3, MORC1, MPDZ, MPHOSPH6, MPHOSPH9, MPND, MRC2, MRE11, MRNIP, MROH2A, MROH2B, MRPL17, MRPL3, MRPL46, MRPS18A, MRPS18C, MRPS31, MRPS5, MS4A2, MSX2, MTA1, MTA2, MTCH2, MTERF4, MTG1, MTHFSD, MTMR2, MTMR4, MTNAP1, MTO1, MTSS2, MTURN, MTUS2, MUC12, MUC16, MUC17, MUC19, MUC4, MUC5B, MUC6, MYBL2, MYBPC1, MYCBP2, MYCT1, MYEOV, MYH13, MYH7, MYH7B, MYO15A, MYO16, MYO18B, MYO1D, MYO3A, MYO5B, MYO5C, MYO7B, MYO9B, MYOC, MYOCD, MYOG, MYOM1, MYOM3, NAA15, NAA25, NAA38, NAALADL2, NADK, NADSYN1, NALF1, NARS2, NAV2, NAV3, NBAS, NBEA, NBEAL2, NBN, NBR1, NCALD, NCAM2, NCF2, NCKAP1, NCKAP5, NCOA1, NCOA5, NCOR2, NDST3, NDUFA12, NDUFAF2, NDUFB7, NEB, NECTIN3, NEFM, NEK11, NELL1, NES, NEU2, NF1, NFIA, NFIB, NGRN, NID2, NINL, NKAIN2, NKAP, NKD1, NKPD1, NKX2-3, NKX3-1, NKX6-3, NLK, NLRC4, NLRC5, NLRP1, NLRP14, NME1-NME2, NME6, NMU, NMUR2, NNT, NOAZFP, NOL4, NOS1, NOS3, NOTCH1, NOTCH2, NOTCH4, NPC1, NPC1L1, NPHP3, NPL, NPR1, NR5A1, NR5A2, NRAP, NRCAM, NRG3, NRSN1, NRXN1, NSD1, NSD2, NSMAF, NSMCE1, NTM, NTN3, NTRK1, NTSR1, NTSR2, NUBPL, NUDT6, NUP107, NUP153, NUP155, NUP210, NUP214, NUSAP1, NWD2, NXF3, NXPH1, NYNRIN, OAS3, OASL, OBI1, OBSCN, OCIAD2, OFD1, OIT3, OLFML2A, OLFML2B, ONECUT2, OPCML, OPLAH, OPN1SW, OPN5, OPRM1, OR10AD1, OR10R2, OR11A1, OR11L1, OR14A16, OR14C36, OR14J1, OR1A2, OR1G1, OR1Q1, OR1S1, OR2A14, OR2AK2, OR2B6, OR2D3, OR2L13, OR2M5, OR2T1, OR2T33, OR3A2, OR4A15, OR4A16, OR4C12, OR4C15, OR4C46, OR4C6, OR4K2, OR4M1, OR4N4, OR4S2, OR51E2, OR51L1, OR52N4, OR56A4, OR56B4, OR5A2, OR5AR1, OR5AS1, OR5B3, OR5C1, OR5D18, OR5K3, OR5K4, OR5M8, OR6B1, OR6B2, OR6C1, OR6K6, OR6P1, OR6S1, OR7C1, OR8H2, OR8K3, OR8U3, OR9K2, OSBPL1A, OSBPL3, OSBPL6, OSCAR, OSR1, OTOG, OTOGL, OTUD4, OVCH1, OXCT1, OXR1, OXSM, P2RX3, P2RX5, P2RY11, P3H2, PAAF1, PABPC4L, PABPC5, PACS1, PADI2, PAK1, PAK3, PALM2AKAP2, PAN2, PAPOLB, PARP6, PATL2, PAX3, PAX6, PCARE, PCDH12, PCDH9, PCDHA1, PCDHB13, PCDHB15, PCDHB4, PCDHB6, PCDHB7, PCLO, PCOLCE, PCYT1B, PDE11A, PDE1C, PDE4DIP, PDE6C, PDE6D, PDGFRB, PDIA4, PDIK1L, PDILT, PDLIM3, PDLIM5, PDS5A, PDZD2, PDZRN4, PEPD, PEX5, PFKFB3, PHACTR1, PHACTR4, PHETA2, PHF10, PHF11, PHF21A, PHLDB3, PHYH, PHYKPL, PI16, PI4K2B, PIBF1, PIGS, PIK3C2B, PIK3CA, PIP, PIP4K2C, PITRM1, PITX2, PIWIL1, PKD1, PKHD1, PKHD1L1, PLA2G4A, PLAA, PLCB1, PLCE1, PLCG1, PLCH1, PLCL1, PLEKHF1, PLEKHG3, PLEKHH3, PLEKHM3, PLIN4, PLOD3, PLXNA2, PLXNA3, PLXNA4, PNLIP, PNLIPRP1, PNLIPRP3, POLD2, POLE3, POLK, POLR1F, POLRMT, POM121L2, PON1, POT1, POTEG, POTEH, POTEI, POU6F1, PPFIBP1, PPM1H, PPM1K, PPP1R12B, PPP1R3A, PPP2R3A, PPP2R5B, PPP3CA, PRAMEF2, PRDM2, PRDM5, PRDM6, PRDM8, PRDM9, PREX2, PRG4, PRKAB2, PRKCQ, PRKD1, PRKG1, PRPS2, PRR12, PRR19, PRR23A, PRRT3, PRRX1, PSD4, PSG1, PSRC1, PSTPIP1, PTCHD1, PTCHD3, PTDSS1, PTGER3, PTGFR, PTGR3, PTK7, PTPN13, PTPN22, PTPN5, PTPRB, PTPRC, PTPRD, PTPRK, PTPRN, PTPRQ, PTPRR, PTPRZ1, PXDN, PXDNL, PYGB, QTMAN, RAB11FIP1, RAB19, RAB3IP, RAB6A, RAD18, RAD54B, RAET1E, RAG2, RALGAPA2, RANBP2, RANBP6, RARS1, RASA2, RASGEF1C, RB1, RBBP6, RBFOX1, RBM15, RBM17, RBM20, RBM22, RBM27, RBP4, RBPJ, RCSD1, RDH8, RECQL, RECQL4, RELN, RELT, REPIN1, RERE, REST, RETNLB, RETREG3, RETSAT, RFFL, RFX3, RGMA, RGPD4, RGS14, RGS18, RGS2, RGS6, RGSL1, RHBDF1, RHBDF2, RIF1, RIMBP2, RIMS2, RIN3, RIOK3, RITA1, RNF167, RNF17, RNF213, RNF216, RO60, RORB, RP1L1, RPAP1, RPL7A, RPN1, RPRD2, RPTN, RRAD, RRBP1, RRM2B, RRP12, RSF1, RSPH3, RTBDN, RTL1, RTTN, RUFY1, RUNDC3B, RUNX1T1, RUSC1, RUSC2, RWDD1, RXFP2, RYR1, RYR2, RYR3, S100A8, S1PR3, S1PR4, SACK1B, SACK1E, SAFB2, SALL1, SALL2, SAMD11, SAMD9, SAMSN1, SART3, SATL1, SAXO6, SBF2, SCLT1, SCML4, SCN11A, SCN3B, SCN4A, SCN4B, SCN9A, SCRIB, SDK1, SEC14L1, SEC23IP, SEC24C, SEC24D, SEMA3A, SEMA3B, SEMA3D, SEMA3E, SEMA5B, SEMA6D, SEMG1, SEMG2, SERPINI2, SETD1B, SETD2, SETD3, SF3B1, SF3B4, SFMBT2, SFTPA2, SGCE, SGIP1, SH2B2, SH2D4B, SH3PXD2B, SH3TC2, SHANK1, SHC4, SHISA3, SHISAL2B, SHLD2, SHOC1, SHROOM3, SI, SIDT1, SIGLEC6, SIRPB1, SIRPG, SIRT6, SIVA1, SKAP1, SKOR1, SKOR2, SLA, SLC12A7, SLC12A9, SLC13A1, SLC13A4, SLC14A2, SLC15A2, SLC16A1, SLC16A11, SLC16A13, SLC16A14, SLC16A2, SLC17A1, SLC17A2, SLC22A11, SLC22A12, SLC22A15, SLC22A16, SLC22A23, SLC22A8, SLC24A5, SLC25A40, SLC25A46, SLC25A48, SLC26A9, SLC27A6, SLC28A1, SLC29A2, SLC30A2, SLC30A6, SLC33A1, SLC35F1, SLC35F5, SLC38A10, SLC38A6, SLC44A5, SLC45A1, SLC49A3, SLC49A4, SLC4A1, SLC4A10, SLC4A4, SLC67A2, SLC6A11, SLC6A14, SLC6A17, SLCO1B1, SLCO4C1, SLFN13, SLITRK3, SLITRK6, SLK, SLTM, SLX4, SMAD4, SMARCA1, SMARCA4, SMC1B, SMC2, SMCR8, SMG5, SMPDL3B, SNAI2, SNED1, SNRNP200, SNRNP70, SNTG1, SNTG2, SNX29, SNX4, SNX7, SON, SORCS1, SORCS3, SORL1, SOS1, SOX17, SPAG17, SPAG8, SPAG9, SPATA13, SPATA17, SPATA31H1, SPATA4, SPDYE3, SPEF2, SPHKAP, SPINK5, SPIRE2, SPMAP2, SPMIP3, SPO11, SPOPL, SPRR2A, SPTA1, SPTBN4, SPZ1, SREK1IP1, SRP72, SRRM2, SSC5D, SSH3, SSRP1, SSX2IP, ST6GAL2, ST6GALNAC2, ST6GALNAC3, ST6GALNAC5, STARD8, STAT3, STAT4, STAT5A, STEAP2, STK11, STRADA, STRBP, STX7, STYX, SUGCT, SUMO1, SUPT6H, SUSD2, SYNC, SYNE1, SYNE2, SYT4, SYT5, SZT2, TAAR5, TAF1, TAF5L, TAFA5, TANGO6, TAPBPL, TAS1R2, TBC1D12, TBC1D17, TBC1D2, TBC1D31, TBC1D8, TBC1D9, TBR1, TBX5, TBXAS1, TCEA3, TCEAL2, TCERG1, TCF25, TCF4, TCHH, TDRD6, TDRD7, TECPR1, TECR, TECRL, TEKT4, TELO2, TENT5B, TERB2, TET1, TET3, TEX11, TEX14, TEX15, TFAP2B, TFEC, TGM1, TGM6, TGM7, THAP6, THSD7A, THSD7B, TIAM1, TICAM2, TIMD4, TINF2, TIPIN, TJP1, TKTL1, TLN1, TLN2, TLR2, TLR5, TM4SF20, TM4SF4, TM6SF2, TMC8, TMCO5A, TMEM106A, TMEM114, TMEM117, TMEM131, TMEM132A, TMEM132B, TMEM132C, TMEM168, TMEM232, TMEM86A, TMF1, TMOD3, TMPO, TNFRSF10B, TNFRSF1A, TNFRSF21, TNFSF15, TNPO1, TNR, TNRC6C, TNXB, TOGARAM1, TOMM34, TOMM40, TP53, TPH2, TPMT, TPTE, TRABD, TRAK2, TRANK1, TRAPPC8, TRAPPC9, TRAT1, TRDN, TREML4, TRHDE, TRHR, TRIM10, TRIM25, TRIM27, TRIM33, TRIM37, TRIM64C, TRIM67, TRIM74, TRIM77, TRIM9, TRIML2, TRIO, TRIT1, TROAP, TRPC4, TRPC4AP, TRPC5, TRPC6, TRPM3, TRPM6, TRPV5, TSHZ2, TSHZ3, TSLIG1, TSR1, TTBK1, TTC13, TTC14, TTC21B, TTC23L, TTC7B, TTC9B, TTF1, TTI1, TTLL7, TTN, TUBAL3, TWF2, TXNDC16, TXNDC2, UBR2, UBR3, UBR4, UBR5, UBXN1, UGGT1, UGT1A1, UGT2B28, UGT2B7, UGT3A1, ULK4, UNC13A, UNC13B, UNC45A, UNC80, UQCRC1, UROC1, USF3, USH1C, USH1G, USH2A, USO1, USP18, USP19, USP24, USP30, USP34, USP44, USP51, USP6, USP9X, UTY, VAC14, VARS1, VARS2, VCAM1, VCAN, VEGFA, VHL, VN1R2, VPS11, VPS13A, VPS13B, VPS13D, VPS16, VPS36, VPS37A, VPS8, VSIG1, VSIG10L, VSNL1, VWA5A, VWC2, WASHC5, WDFY4, WDHD1, WDR11, WDR12, WDR17, WDR33, WDR62, WDR97, WNK3, WNT7B, WNT8A, WNT9A, WWP1, WWTR1, XIRP2, XKR4, XKRX, XPO6, XRCC5, YEATS4, YTHDC2, ZAN, ZBBX, ZBP1, ZBTB14, ZBTB20, ZBTB39, ZBTB41, ZBTB45, ZBTB47, ZBTB49, ZC3H15, ZC3HAV1, ZCCHC4, ZDHHC14, ZFHX4, ZFP69B, ZFR2, ZGPAT, ZIC1, ZIM2, ZKSCAN2, ZKSCAN8, ZMYM6, ZNF107, ZNF134, ZNF160, ZNF202, ZNF217, ZNF229, ZNF251, ZNF254, ZNF257, ZNF268, ZNF280B, ZNF281, ZNF282, ZNF320, ZNF324, ZNF334, ZNF394, ZNF429, ZNF431, ZNF479, ZNF510, ZNF511, ZNF521, ZNF525, ZNF530, ZNF534, ZNF536, ZNF563, ZNF565, ZNF572, ZNF575, ZNF592, ZNF595, ZNF609, ZNF615, ZNF618, ZNF638, ZNF648, ZNF649, ZNF653, ZNF675, ZNF680, ZNF700, ZNF701, ZNF71, ZNF714, ZNF738, ZNF774, ZNF780A, ZNF783, ZNF787, ZNF799, ZNF804A, ZNF862, ZNF875, ZNF878, ZNF99, ZNFX1, ZNRD2, ZRANB3, ZSWIM5, ZXDA
Column: 41467_2018_7767_MOESM5_ESM.xlsx-detail_of_WES-Unnamed_22
Caption: Supplementary Data 4

Paper: PMC6299138
